Paper: PMC13811361
Gene lists read by software from the paper's tables and supplementary files (Rummagene). Names were converted to human gene symbols, whatever the organism studied; row order is not kept.

Column: peerj-14-21797-s001.xlsx-Supplementary_Table_S2-Gene_Symbol
Genes (22): MTOR INSR ADIPOQ PIK3R1 SOCS3 MAPK9 SOCS2 MAPK8 PIK3CB IRS2 PKM SOCS4 IRS1 PIK3R3 PIK3CD HK2 KCNJ11 HK1 PRKCD MAPK3 IKBKB MAPK1

Column: peerj-14-21797-s003.xlsx-Supplementary_Table_S3-symbol
Genes (218): DOCK9 WDR19 MEA1 ARB2A MARVELD2 EMC9 ANO6 FBXL5 HPS5 SAMD1 LAMTOR2 ATP8B1 ITPR1 SETD7 SOCS5 EBP ZBTB38 LYRM7 MYCBP2 KMT2A AFF1 PURA ENTPD7 TJP1 PCYOX1 TMEM245 TRMT112 SNRPB YDJC RBFOX2 SAC3D1 POLR2I VAMP8 REV3L EEA1 KLF11 APRT TMSB10 HERC1 DMXL1 MRPL51 FAM89B VPS13C EZH1 JAK1 SERINC1 DENND4C ZBTB44 JMJD1C CHD9 DUSP23 CCDC167 SECISBP2L PMF1 CHCHD1 CCNQ PFDN6 ANKRD40 NOP16 VPS13D DENND5A BBS10 CHD4 CERT1 CNPY3 PTPN11 SAP30L UBR3 ZBTB21 DYNLRB1 TIMM17B SMARCA2 ROMO1 LRBA RAPGEF2 NDUFA2 TET3 ARID4A GPATCH11 CSTB ARFGEF3 BBLN ROCK2 MTUS1 DCP1A SLIRP PFDN2 SDF2L1 NDUFB11 COX8A MSI2 ABHD2 YIF1A MRPL52 DYNC1LI2 VKORC1 OCLN UTRN CNOT6 ARHGAP32 FBXO31 AP2S1 SOS1 PPP1R14B SEMA3C TMEM147 RALY SNRPF HCFC2 EIF5A NUTF2 LUZP1 NAA10 PHACTR2 HOOK1 PRAF2 MRPL23 ITPA KIF13A TBC1D2B SERF2 TIMM10 HBP1 FIBP CREBRF TMEM258 PTAR1 RNF181 GARRE1 CCDC125 SELENOI TEAD1 SAMD8 MRPL14 AKAP11 RAB11FIP2 USP53 RBL2 LPP BLTP1 ARPC4 POLR2H ZNF25 PPTC7 PSENEN EHBP1 BTAF1 PJA2 ATXN1L RASEF MYO6 FAM13B PIKFYVE PTBP3 IGIP CFL1 BCL2L12 NUDT1 NFATC3 ITGB1 PAFAH1B3 ZYG11B MPDZ ZNF106 UQCC2 PFN1 ZDHHC17 DPM3 NFAT5 PSMG3 HIVEP2 CUTA ACER2 ARHGAP21 HIPK3 MAGI1 C1orf122 COMMD4 POLR1H ZNF28 FYCO1 RHOC NUP155 FNIP2 CSNK2B PUS1 CERS6 ZNF587 ANKRD50 COX6B1 ARHGAP5 CREBL2 CRELD2 LIMA1 TMEM208 RAB13 PSMB4 SNTB2 ABCA1 NENF PCNX1 SYNE2 ZNF217 TASOR2 BANF1 PRLR NR1D2 AHNAK SMIM29 HSD17B10 NDUFA3 GSTCD CDYL2 SDHAF2 RNF38 MTMR10 SPTBN1 TXNDC17

Column: peerj-14-21797-s004.xlsx-Supplementary_Table_S4-TF
Genes (7): NCOA3 USF1 MEF2A USF2 SP3 TEAD1 RBPJ

Column: peerj-14-21797-s005.docx-0-Gene
Genes (5): PCK1 ACTB TASOR2 JAK1 MEA1
